Paper: PMC3533517
Gene lists read by software from the paper's tables and supplementary files (Rummagene). Names were converted to human gene symbols, whatever the organism studied; row order is not kept.

Column: 1746-1596-7-161.nxml--Antigen; 1746-1596-7-161.pdf-2-Antigen
Caption: Positive staining for LGALS**3**  Descriptive data of 6 antigens expression in tissue samplesNormal cells0LGALS3BPRAD50FAM50ARBPJPABPC4LRRFIP1
Genes (6): PABPC4 RBPJ LGALS3BP LRRFIP1 FAM50A RAD50
